Paper: PMC4425538
Gene lists read by software from the paper's tables and supplementary files (Rummagene). Names were converted to human gene symbols, whatever the organism studied; row order is not kept.

Column: pgen.1005223.s011.xlsx-Sheet1-Unnamed_3
Caption: that correlated positively with neutrophil percentage (Spearman’s correlation coefficient R > 0.57; S1 Fig, **S1 Table**)  List of 58 Illumina HT12v3 probes used for calculating the estimated neutrophil percentage principal component score and their correlation with neutrophil percentage in the EGCUT dataset (n = 825).(XLSX)  Click here for additional data file
Genes (34): ALPK1, CHST15, CMTM2, CR1, CREB5, CSF3R, CXCR1, CXCR2, DOCK5, FPR1, FRAT2, GAB2, HAL, IFITM2, IL1R2, INKA2, ITPRIP, KCNJ15, LAMP2, LMNB1, MANSC1, MGAM, MMP25, MSRB1, MXD1, NCF4, NLRP12, NUP214, QPCT, REPS2, RNF149, ROPN1L, STX3, VNN2
